Paper: PMC8070547
Gene lists read by software from the paper's tables and supplementary files (Rummagene). Names were converted to human gene symbols, whatever the organism studied; row order is not kept.

Column: ijms-22-04005.nxml--CRNDE
Caption: binding protein (FUS), lin-28 homolog A (LIN28A), and UPF1 RNA helicase and ATPase (UPF1) (**Table 2**)  RNA-protein binding dataEIF4A3FMRPFUSLIN28AUPF1SFRS1
Genes (7): DGCR8, EIF4A3, FMR1, FUS, LIN28A, PTBP1, UPF1

Column: ijms-22-04005.nxml--DGCR5
Caption: binding protein (FUS), lin-28 homolog A (LIN28A), and UPF1 RNA helicase and ATPase (UPF1) (**Table 2**)  RNA-protein binding dataEIF4A3FMRPFUSLIN28AUPF1SFRS1
Genes (8): FXR2, IGF2BP1, IGF2BP2, IGF2BP3, LIN28A, LIN28B, TNRC6A, ZC3H7B

Column: ijms-22-04005.nxml--Unnamed_2
Caption: binding protein (FUS), lin-28 homolog A (LIN28A), and UPF1 RNA helicase and ATPase (UPF1) (**Table 2**)  RNA-protein binding dataEIF4A3FMRPFUSLIN28AUPF1SFRS1
Genes (5): EWSR1, TAF15, TIA1, TIAL1, U2AF2

Column: ijms-22-04005.nxml--Unnamed_3
Caption: binding protein (FUS), lin-28 homolog A (LIN28A), and UPF1 RNA helicase and ATPase (UPF1) (**Table 2**)  RNA-protein binding dataEIF4A3FMRPFUSLIN28AUPF1SFRS1
Genes (6): EIF4A3, FMR1, FUS, LIN28A, SRSF1, UPF1
